Paper: PMC11425232
Gene lists read by software from the paper's tables and supplementary files (Rummagene). Names were converted to human gene symbols, whatever the organism studied; row order is not kept.

Column: ADVS-11-2403461-s001.docx-0-Gene
Genes (6): IL1B, GAPDH, IL10, IL6, TNF, IFNG
